Paper: PMC3259742
Source: Rummagene, which extracts columns of genes from supplementary tables. Genes are given as human symbols even where the study used another organism, and not in the table's order.

Column: v1.xml-Table_1-Genes
Genes (10): ERBB2, FOXC1, HBEGF, HK2, HOXB9, LEF1, MT-CO2, ST6GALNAC5, STAT3, VEGFA
